Paper: PMC3873601
Gene lists read by software from the paper's tables and supplementary files (Rummagene). Names were converted to human gene symbols, whatever the organism studied; row order is not kept.

Column: fimmu-04-00495.nxml--Modified_6-color_panel
Genes (6): CD14, CD19, CD4, CD8A, NRP1, PTPRC
